Gene lists read by software from the paper's tables and supplementary files (Rummagene). Names were converted to human gene symbols, whatever the organism studied; row order is not kept.

Genes (190): ABCA8 ABCF2 ACMSD ACTC1 ADAD2 ADSS1 AGO4 AIDA AIMP2 ALK AP4M1 APRT ARMC1 ARMC12 ASTE1 BCL2L13 BHMT2 BMPR2 BRAF C16orf86 C1orf174 C22orf39 C8orf76 CARTPT CCL21 CDC23 CDC45 CDC50A CDK14 CDK5 CDKL3 CEP97 CETN1 CFAP300 CISD1 CMAS COLEC10 COX4I1 CPLX2 CPSF3 DBF4B DCK DYNC2LI1 EGFR EIF1 EIF1AY ELOB EPHA8 ERN1 EXOSC8 FGF18 FGF8 FGFR1 FGGY FMO5 FRMD8 FSIP1 GCDH GCLM GKN2 GLB1L GNE GNL3L GPN3 GSTO1 GSTO2 H2AC18 H2AC20 H2BC5 HADH HDAC4 HDDC2 HELLS HNRNPH3 HSH2D HTN3 HUS1 IARS2 IFI30 IFNA2 IFNA21 IFNA6 IFNG IFT27 IGSF1 IGSF6 IL18RAP IL26 IL27 IL2RG IL5 IL7 INSR IRAK4 JKAMP KASH5 KCNA2 KCNAB2 KCNN2 KCTD18 KLK5 KMT5B LDB3 LDHAL6B LGALS1 LGALS7 LGALS8 LMNTD1 LMO1 LRRC59 LSMEM1 LSMEM2 MAP4K4 MDK MET MND1 MRGPRF MRM2 MRPL52 MRS2 MVB12B MYLK3 MYOZ1 NAALADL2 NABP1 NAE1 NEK4 NELFE NFKBIB NKD2 NOL7 NRN1L NVL ORAI2 OSBPL2 P2RX6 PAH PASK PCBD2 PCTP PDAP1 PDGFB PDXDC1 PDZK1IP1 PI3 PIERCE1 PIM1 POLB POLH POMGNT2 POP5 PPP1R16B PRELID2 PSMD7 PTCD2 PWWP3A RNF151 RNF32 ROCK2 RPL38 RPS6KA6 SDR16C5 SERAC1 SETD3 SH3RF2 SIVA1 SLC6A6 SOHLH2 SPACA9 SPANXD SPATA19 SPATA24 SPRR2G SREK1 SSR3 STX5 TAFA5 TCF19 TGM2 TMEM126B TMEM204 TPGS2 TPPP3 TRIM55 UPP1 UXT VEGFA VPS36 WNK2 ZSCAN31
Column: mmc9.xlsx-S8-Unnamed_9

Genes (237): ABHD17A ACOT8 ACRV1 ADAMTSL1 ADAT2 ADRM1 AHDC1 AKR1A1 AKR7A2 AKT1S1 ALDH4A1 AMBP ANGPTL2 ANKS6 ANXA10 APEX2 ARHGAP12 ARIH2 ARL6 ATP5PF BACC1 BARX1 BEX5 BLVRA BMERB1 BMPR1B BPHL C16orf78 C1orf162 C3orf18 CALCOCO1 CAPN7 CASP7 CCDC106 CCL17 CCNH CCT6B CCT7 CD247 CDCA7 CDK2 CDK7 CHEK2 CKLF CLK3 CMBL CNP COPB2 COPE COPS5 CORO2A COX6A2 CPNE1 CRYM CSRP2 CSRP3 CSTF2 CYP2R1 CYSRT1 DBNDD2 DCAF5 DDI1 DDX19B DGCR6 DNAJB2 DNAJB8 ECH1 EDC3 EIF1AX ENOX2 EPB41L5 ERO1B ESRRA ETNPPL EVA1A EYA2 F8 FAM120B FAM156B FAM194C FAM50A FDCSP FHL1 FMR1 FRMD5 GAGE1 GAL GBGT1 GBP2 GDI2 GJB6 GLUL GPX2 GRB10 GRB7 GRIA2 GSDME GSTM3 GUCA1A HBEGF HCFC2 HLA-DRA HMCES HMOX1 HOOK3 HOXA1 HOXC6 HOXC8 HPF1 HRH1 HSD17B3 HSPBP1 ICAM4 IFI27L2 IGSF10 IL1RN IL9 IP6K2 ITPA IVD JAGN1 JMJD6 KCNIP4 KEAP1 KIAA0930 KRTAP26-1 LDAH LIMCH1 LRRC42 MAGEA3 MAL MAPK1 MAPK14 MBP MECR MEIS2 MEOX1 METTL21A MKS1 MPG MRRF MTG1 MTHFD2 MTMR2 NANS NCAM2 NCAPH2 NCBP2 NDUFAF7 NGLY1 NME7 NPHP1 NPM2 NR2C1 NSL1 PANK1 PAPSS2 PCCB PDLIM2 PFDN5 PFN2 PHYKPL PLPP5 PNKP POLG2 PON3 PPHLN1 PPM1L PPP2R5C PRCP PRH2 PRKD1 PRKRIP1 PRMT9 PSAT1 PSMB1 PSMD11 PSME2 PTGR3 PTGS2 PWWP2B RABEP2 RALGPS1 REM1 RETREG3 RFX3 RIBC1 RIC8A RLBP1 RNF13 RNF170 RPA1 RPA2 RPAIN RPAP3 RTF1 SCYL1 SDCCAG8 SEC31A SLC22A9 SLC25A26 SLC5A2 SLX1B SMYD3 SOCS2 SP140 SPRY2 SRPK2 STAC3 SUCLG1 TARS1 TBC1D20 TFAP4 TIMM23 TIPE1 TMEM143 TMEM18 TPM1 TPRA1 TRH TRIM17 TRIM44 TRMT1L TTC16 TTLL2 TTPA TUBG1 UAP1 UBQLN4 UBTD2 UNG VRK3 WDFY4 YKT6 ZAP70 ZNF740 ZRSR2
Column: mmc9.xlsx-S8-Unnamed_10

Genes (2256): AADAC AADAT AATF ABAT ABCA8 ABCF1 ABCF3 ABHD11 ABHD14A ABHD14B ABI1 ABL1 ABL2 ABR ABRAXAS2 ABT1 ABTB1 ACAD10 ACAD9 ACADS ACAP1 ACAP2 ACBD6 ACBD7 ACCS ACO1 ACOT8 ACP1 ACTN2 ACTR1A ACTRT1 ACVR2B ACVRL1 ACY3 ADA2 ADAD2 ADAP2 ADAT1 ADAT2 ADAT3 ADCK5 ADD2 ADH1B ADH5 ADI1 ADM ADPRS ADRM1 ADSS1 AEBP2 AFAP1L2 AGFG1 AGFG2 AGO1 AGO2 AGO4 AGPAT2 AHCYL1 AHDC1 AHI1 AHNAK2 AHSG AICDA AIF1 AIFM3 AIMP1 AIRIM AK2 AK6 AKAP14 AKNAD1 AKR1A1 AKT1S1 ALB ALDH1A1 ALDH4A1 ALDH7A1 ALK ALKBH1 ALOX12 ALOX15B ALOX5 ALOXE3 AMDHD1 AMDHD2 AMMECR1 AMOT AMOTL2 AMT AMZ2 ANGPTL2 ANGPTL7 ANKHD1 ANKRD13A ANKRD17 ANKRD22 ANKRD39 ANLN ANPEP ANXA11 ANXA5 AP2M1 AP5Z1 APLF APOA1 APOA2 APOBEC3F APOBEC4 APOC2 APOL3 APOOL APPL1 APPL2 AQP7 AQP9 ARAF ARF4 ARF5 ARFGAP3 ARGLU1 ARHGAP12 ARHGAP15 ARHGAP24 ARHGAP4 ARHGAP9 ARHGDIA ARHGEF40 ARID3A ARIH2 ARK2N ARL1 ARL4A ARL4C ARL4D ARL5B ARL6IP1 ARL8B ARL9 ARMC6 ARMC8 ARMCX3 ARNT ARPC1B ART4 ASAH1 ASAP2 ASB8 ASB9 ASCC2 ASGR1 ASIC2 ASPA ASPNAT ATAT1 ATE1 ATF1 ATL2 ATP5F1C ATP5IF1 ATP5MF ATP5MK ATP5PB ATP5PD ATP5PF ATP5PO ATP6AP1 ATP6V0C ATP6V0D1 ATP6V1B1 ATP6V1D ATP6V1G2 ATRAID AURKB AURKC AVPI1 B3GAT3 BACC1 BAG2 BAG3 BAG5 BAIAP2 BAZ2B BBOF1 BBS10 BBS2 BCAP31 BCAS3 BCCIP BCKDHA BCKDK BCL10 BCL2L11 BCL7C BCS1L BDH1 BDH2 BDNF BEND5 BEX5 BHMT2 BIN1 BLCAP BLOC1S5 BLVRA BLVRB BLZF1 BMERB1 BMPR1B BNIPL BOP1 BORCS8 BPHL BRAF BRMS1 BRSK1 BST1 BTC BTN1A1 BTN3A3 BTNL9 BTRC BUB1B BUD31 C10orf88 C11orf52 C11orf71 C16orf78 C16orf86 C17orf58 C18orf54 C19orf44 C19orf73 C1QTNF9 C1orf116 C1orf159 C1orf174 C1orf94 C22orf31 C7orf25 C8A C8G C8orf34 C9orf72 C9orf78 CA13 CA2 CA3 CAAP1 CAB39 CACUL1 CACYBP CALCOCO1 CALM2 CALU CAMK1D CAMK2N2 CAMK4 CAMKMT CAMKV CANT1 CAPN10 CAPN5 CAPN7 CAPRIN1 CAPSL CARD14 CARD18 CARHSP1 CARS1 CASK CASP1 CASP3 CASP4 CASS4 CAST CASTOR1 CASZ1 CAVIN4 CBLB CBLN4 CBR1 CBX1 CBX5 CCDC106 CCDC107 CCDC12 CCDC190 CCDC25 CCDC28B CCDC33 CCDC6 CCDC69 CCDC78 CCDC82 CCDC91 CCIN CCL17 CCL19 CCL21 CCL24 CCL26 CCL27 CCL3L3 CCN5 CCNG1 CCT7 CD151 CD247 CD2BP2 CD300LF CD40 CD44 CD52 CD68 CD79A CD84 CDC14A CDC16 CDC20 CDC25C CDC37 CDC37L1 CDC40 CDC42EP1 CDC42EP3 CDC42EP4 CDC45 CDC7 CDCA3 CDCA7 CDCA7L CDK10 CDK17 CDK2 CDK5R1 CDK6 CDK7 CDKAL1 CDKL1 CDKL3 CDKN1A CDKN1B CDKN2AIP CDKN2B CEACAM21 CELA2B CENATAC CEND1 CENPL CENPS CENPU CEP112 CEP72 CEP85 CEP97 CERS6 CFAP53 CFAP65 CFD CFDP1 CFHR2 CGB1 CGB3 CHAC2 CHAF1B CHCHD2 CHD2 CHGB CHID1 CHORDC1 CHST11 CHTOP CHUK CIAO1 CIAO2B CIAPIN1 CIBAR2 CILK1 CIMAP1D CIMIP4 CIRBP CITED1 CKLF CLCF1 CLDN1 CLDND2 CLEC10A CLEC1A CLEC2B CLHC1 CLIP3 CLIP4 CLK3 CLMB CLTA CLTRN CLUL1 CMAS CMBL CMTM1 CNBP CNDP1 CNIH2 CNIH4 CNN3 CNOT7 CNP CNTD1 CNTROB COA5 COA8 COG3 COIL COMMD1 COMMD2 COMT COPB1 COPS2 COPS7A COQ6 CORO2A CORT COX11 COX14 COX15 COX4I1 COX6A2 COX6B2 COX8A COXFA4 CPA5 CPB1 CPEB4 CPNE2 CPSF3 CPZ CRADD CREB1 CRIP1 CRIP2 CRLF3 CRY1 CRY2 CRYBB2 CRYGN CRYM CSAG1 CSDC2 CSF2 CSN3 CSNK1A1 CSNK1D CSNK1E CSNK1G1 CSNK1G3 CSPP1 CSRNP3 CSRP1 CST2 CSTB CSTF1 CSTF2 CT47A11 CTBP2 CTDNEP1 CTDSP1 CTNNA1 CTRB1 CTTN CUL3 CUTC CWC15 CWF19L2 CXCL11 CXCL12 CXCL13 CXCL14 CXCL9 CXXC4 CYB561D2 CYB5A CYB5R1 CYP1A1 CYP26A1 CYP26B1 CYP2C8 CYP39A1 CYP4A11 CYP4F11 CYP4Z1 CYREN CYSRT1 CYTL1 DAB1 DAP DAP3 DAPK1 DAZAP2 DBF4B DBNDD2 DBNL DCAF11 DCAF15 DCAF4L2 DCAF7 DCAF8 DCANP1 DCPS DCTN2 DCUN1D3 DDB2 DDC DDHD2 DDI1 DDIT4 DDO DDR2 DDX11 DDX18 DDX39A DDX39B DDX4 DDX42 DDX49 DDX6 DECR1 DECR2 DEGS2 DELE1 DENND1B DENR DEPDC1B DERL1 DFFA DGAT2 DGLUCY DHDDS DHDH DHPS DHRS12 DHRS2 DHRS4L2 DHRS7B DHX16 DHX40 DHX58 DIO1 DIO3 DIPK1A DIRAS1 DIRAS2 DIXDC1 DLG3 DMPK DMTN DNAAF11 DNAAF4 DNAAF6 DNAI1 DNAJB6 DNAJB8 DNAJB9 DNAJC30 DNAJC4 DNAJC8 DNAL4 DNALI1 DNASE1L3 DNM2 DNPH1 DOK1 DPH3 DPM3 DPP3 DPYSL5 DR1 DRC3 DRC8 DRICH1 DSN1 DTD1 DTD2 DTNB DTWD1 DUS1L DUSP11 DUSP13B DUSP15 DUSP26 DUSP3 DUSP4 DUSP6 DUSP7 DYDC1 DYNC1LI2 DYNLT1 DYNLT2B DYRK1A DYRK1B DYRK2 EAF1 EBAG9 ECH1 ECHDC1 ECHDC2 ECHS1 ECI2 EDA2R EDC3 EDIL3 EDN2 EEF1G EEF2 EEIG1 EEPD1 EFCAB14 EFS EGFLAM EHF EIF1 EIF1AX EIF1AY EIF2AK3 EIF2B1 EIF2B5 EIF2S1 EIF4E2 EIF5 ELAVL1 ELAVL3 ELF5 ELMOD3 ELP3 EMB EMC2 EMC8 EMC9 EMCN ENC1 ENDOV ENKD1 ENKUR ENO2 ENOPH1 ENSA EPB41L4A EPB41L5 EPHA1 EPHA2 EPHA3 EPHA7 EPM2A EPM2AIP1 EPS8L2 EQTN ERAS ERCC3 ERCC6L ERF ERG ERGIC1 ERGIC3 ERI1 ERICH5 ERICH6 ERMN ERO1B ESRRA ETNPPL ETS2 ETV4 ETV5 ETV7 EVA1A EVI2A EVI5L EXD1 EXO1 EXOSC1 EXOSC3 EYA2 F8 FA2H FAABTP FAAH2 FAAP24 FABP6 FABP7 FAM107A FAM111A FAM114A2 FAM120B FAM120C FAM124A FAM133A FAM13B FAM162A FAM168B FAM177A1 FAM184A FAM194C FAM90A1 FAM9C FANCL FANCM FANK1 FAU FBP1 FBXL12 FBXL14 FBXO21 FBXO25 FBXO32 FBXO36 FBXO38 FBXO6 FBXO7 FBXO8 FBXO9 FBXW11 FCGR1A FCGR3A FCN1 FDCSP FGD5 FGD6 FGF10 FGF13 FGF16 FGF18 FGF8 FGFBP2 FGFR1 FGL1 FHIP2A FHIP2B FHL1 FHL3 FIP1L1 FKBP14 FLT3LG FLT4 FMC1 FMNL1 FMR1 FNDC11 FOXI1 FRMD5 FRMD8 FRS3 FSD1 FSIP1 FTL FUT1 FYTTD1 G6PC1 GABARAPL2 GAGE1 GAGE12G GAK GALNT10 GALNT12 GALNT3 GALNT7 GAR1 GARIN2 GAS7 GATA1 GATA3 GATD1 GBE1 GBGT1 GBP4 GBP6 GCA GCDH GDI2 GFAP GFER GGH GHRH GID8 GIMAP2 GIMAP5 GIMAP8 GIT2 GJA5 GJB2 GJB4 GJB6 GKN1 GLB1L GLIPR2 GLRX GLTP GLUL GLYR1 GMNN GNA11 GNA15 GNG5 GNL1 GNL3L GNPTAB GOLGA4 GOLM2 GON7 GORAB GPAA1 GPATCH3 GPBP1L1 GPKOW GPT GPX2 GPX5 GRAMD1C GRB10 GRHL1 GRK3 GRK4 GRPEL1 GSDME GSTO2 GTF2H4 GTF3C3 GTF3C5 GTPBP6 GTPBP8 GYPE GZMA GZMM H1-0 H2AC13 H2BC26 H2BC3 H3-3B H4C9 HADH HAGHL HAND2 HAUS1 HAUS3 HAVCR2 HBEGF HCFC1R1 HCFC2 HCLS1 HCST HDDC3 HEATR9 HELLS HEMK2 HESX1 HGS HIBCH HINT1 HIP1R HIPK3 HK3 HLA-DQA1 HLA-DRA HLCS HMCES HMG20A HMGB4 HMOX1 HNF1B HNF4A HNRNPA0 HNRNPC HNRNPF HOATZ HOGA1 HOMER2 HOMER3 HOOK3 HOXB5 HOXC6 HOXC8 HPD HPGD HPRT1 HPS1 HRH1 HS3ST1 HSD11B1 HSD17B3 HSD17B7 HSDL1 HSH2D HSPA9 HSPE1 HTN3 HTR1E HTR5A HUS1 HYAL1 HYCC2 HYPK IAPP IARS2 ICOS IDE IDH1 IDI1 IDI2 IER3 IFI27L2 IFI35 IFI6 IFIT5 IFITM3 IFNA17 IFNGR2 IFNW1 IFT27 IFT38 IFT54 IFT70B IGF1R IGSF1 IGSF10 IKBIP IL17A IL17RE IL1R2 IL20 IL20RB IL21 IL23A IL24 IL27 IL38 IL4 ILK ILKAP ILRUN IMP3 IMP4 IMPA1 IMPA2 IMPDH1 INKA2 INO80E INSR INTS11 INTU IPMK IPO5 IQCH IRAK4 IRF2 IRF3 IRF5 IRGC ISG20 IVD IZUMO1 JAG1 JAGN1 JAKMIP2 JAM2 JCHAIN JKAMP JMJD6 JOSD2 JRK JTB JUP KANK4 KANSL2 KANSL3 KASH5 KATNAL2 KCNA6 KCNAB1 KCNAB2 KCNE4 KCNIP4 KCNJ15 KCNK7 KCNN2 KCNN3 KCNRG KCTD10 KCTD14 KCTD15 KCTD7 KDM4D KIAA0513 KIAA0825 KIAA0930 KIAA1143 KIAA1217 KIF12 KIF3B KIF3C KIFBP KLC2 KLHDC9 KLHL2 KLHL22 KLHL29 KLHL6 KLK13 KLK5 KLRC1 KLRC4 KLRK1 KPNA1 KPNA2 KPNA5 KRIT1 KRT15 KRT20 KRT33B KRTAP13-3 KRTAP26-1 LAD1 LAIR1 LAP3 LARP1 LASP1 LCE3D LCP2 LDAH LDB1 LDHA LDLRAD3 LETM2 LETMD1 LGALS3 LGALS3BP LGALS7 LHFPL4 LHFPL6 LIF LIG3 LIMD1 LIME1 LIMS1 LIN7A LIN7B LIPG LIPT1 LMNTD1 LMO1 LMO4 LMOD1 LPCAT2 LRFN4 LRP10 LRR1 LRRC1 LRRC20 LRRC42 LRRK2 LRRN4CL LRTM1 LSM14A LST1 LUC7L2 LURAP1L LYG2 LYRM1 LYRM2 LYSMD3 LYZL1 LZTFL1 MAB21L2 MACROD1 MAD2L1BP MAGEA3 MAGEA4 MAGEB3 MAGEF1 MAIP1 MAK MAK16 MALL MAN1A2 MANF MAP2K2 MAP2K3 MAP3K10 MAP3K11 MAP3K14 MAP3K2 MAP3K3 MAP3K7 MAP3K8 MAP4 MAPK12 MAPK14 MAPKAPK5 MAPRE1 MAPRE2 MARCHF10 MARK1 MARK3 MAT1A MAT2B MATK MAX MB MBD3L1 MBIP MBNL1 MBNL3 MBP MCAT MCC MCCD1 MCRS1 MCTS1 MDH1 MEAF6 MEAK7 MECOM MED21 MED22 MED29 MED4 MED6 MED8 MEF2D MELTF MERTK MESD MEST METAP1 METAP2 METTL26 METTL2B METTL5 METTL9 MFAP1 MFAP3L MFF MFGE8 MFN1 MGAT4B MGAT5B MIF4GD MIGA2 MINK1 MISO1 MITD1 MKKS MKNK1 MLIP MLLT3 MMGT1 MMP1 MMP19 MMP8 MND1 MNDA MOB1A MOB1B MOB2 MOB3A MOB3C MOBP MORN3 MPC2 MPG MPHOSPH6 MPP1 MPP7 MPV17L MRAP MRGPRF MRM2 MRM3 MRPL10 MRPL11 MRPL14 MRPL16 MRPL19 MRPL20 MRPL21 MRPL28 MRPL3 MRPL34 MRPL40 MRPL42 MRPL47 MRPL51 MRPL52 MRPL55 MRPL58 MRPS11 MRPS12 MRPS14 MRPS16 MRPS17 MRPS18A MRPS18B MRPS24 MRPS33 MRPS34 MRPS35 MRRF MS4A15 MSN MSTN MT1M MTCP1 MTERF3 MTERF4 MTG1 MTHFD2 MTHFR MTIF3 MTOR MTRF1 MTTP MTUS1 MUCL3 MUS81 MUSTN1 MUTYH MVB12A MXD1 MYB MYL6B MYLK MYLK3 MYO5C MYOG MZT2B NAA10 NAA11 NAA25 NAA80 NAALADL2 NAB2 NABP1 NADK NAP1L5 NAPG NCALD NCBP2 NCK2 NCOA4 NDE1 NDEL1 NDP NDST1 NDUFA11 NDUFA2 NDUFA3 NDUFAB1 NDUFAF2 NDUFAF7 NDUFB2 NDUFB3 NDUFB7 NDUFS4 NDUFS6 NDUFS7 NECAB2 NECAP1 NECAP2 NECTIN3 NEIL2 NEK10 NEK2 NEK4 NEK6 NEK9 NELFA NETO1 NEU4 NFKBIA NFKBID NFS1 NFYB NGLY1 NINJ1 NIP7 NIPAL1 NIPSNAP1 NKAIN4 NLRP2 NMD3 NME6 NME7 NME8 NMI NMNAT2 NOAZFP NOB1 NOC2L NOL12 NOL4L NOL7 NOPCHAP1 NPR1 NR1D1 NR1H3 NR2C1 NR2C2AP NR3C1 NR4A1 NRBF2 NRBP1 NRN1 NRN1L NSG1 NSL1 NSMCE4A NSRP1 NSUN4 NTRK1 NTS NUDC NUDT12 NUMB NUP133 NUP35 NUP50 NUP58 NUSAP1 NVL NXPH2 OARD1 OAZ3 OBP2A OCEL1 OCLN ODAPH ODF2 ODF4 OGN OLFM1 OLFML2B OPA1 OPTN OR10G8 OR3A1 ORAI2 ORC3 ORC4 OSBPL3 OSBPL8 OSBPL9 OSGEPL1 OSM OTUB2 OTUD7B OXNAD1 OXSM P2RX1 P2RY2 P4HTM PABIR1 PABPC3 PABPC5 PACSIN2 PAEP PAFAH1B3 PAGE2 PAGE5 PAGR1 PAH PAIP2 PAK6 PALS1 PANK3 PANK4 PAPOLA PAPSS2 PARD6A PARP15 PARS2 PARVA PATL1 PBK PCBD2 PCCB PCDHB16 PCDHGC3 PCGF5 PCGF6 PCID2 PCK2 PCLO PCMT1 PCP4 PCYT2 PDAP1 PDCD4 PDCD5 PDCD6 PDCL PDE12 PDE4A PDGFB PDHA1 PDK4 PDLIM2 PDPK1 PDRG1 PDSS2 PDXDC1 PDZD11 PDZD4 PDZD7 PDZD9 PDZK1 PECAM1 PEDS1 PELI3 PEX11A PEX3 PF4V1 PFDN1 PFN1 PFN2 PFN4 PGAP4 PGM2 PGM2L1 PHAF1 PHC2 PHC3 PHF11 PHF20L1 PHF7 PHLDA1 PHLDA3 PHYH PHYHD1 PHYHIP PHYHIPL PHYKPL PIBF1 PICALM PICK1 PIGC PIGS PIK3C2A PIK3CD PIMREG PIN4 PIP4K2A PIP4K2C PKIB PKLR PKM PKN1 PKNOX1 PLAAT1 PLAC8 PLCL2 PLD3 PLEKHG5 PLEKHG6 PLK1 PLK3 PLPBP PLPP5 PLRG1 PLS3 PLSCR1 PLSCR3 PLVAP PMEPA1 PNCK PNKP PNMA5 PNPLA3 PNPO PNPT1 POFUT2 POGK POGZ POLD3 POLDIP2 POLG2 POLH POLL POLR1C POLR2E POLR2F POLR2I POLR2K POLR2M POLR3K POMGNT2 PON3 POP5 POTEB2 POU2AF2 PPDPF PPDPFL PPIA PPIE PPIG PPIL1 PPIL2 PPIL3 PPM1L PPP1R17 PPP1R2 PPP1R2C PPP1R7 PPP1R8 PPP2R5D PPP2R5E PPP3CA PPT2 PPWD1 PRAP1 PRC1 PRELID1 PRELID2 PRH2 PRKAA1 PRKAB1 PRKAB2 PRKACA PRKACG PRKAG2 PRKAR2A PRKCQ PRKD2 PRKRA PRMT2 PRMT2IP PRMT6 PRMT8 PRMT9 PROK1 PRORP PRPSAP2 PRR16 PRR30 PRRC1 PRRC2B PRRT2 PRSS33 PRUNE2 PSAT1 PSENEN PSMA4 PSMB1 PSMB2 PSMB4 PSMB8 PSMC1 PSMC5 PSMC6 PSMD11 PSMD9 PSME1 PSME2 PSME3IP1 PSMG1 PSPH PSRC1 PTBP3 PTCD2 PTCD3 PTCHD1 PTGDR PTGR3 PTGS2 PTHLH PTK2B PTMS PTP4A3 PTPN1 PTPN2 PTPN6 PTPRA PTRH2 PUM3 PUS7L PUSL1 PVALB PWWP2B PWWP3A PXMP4 PYCR1 PYGL QPCTL QPRT RAB27A RAB2B RAB39A RAB39B RAB3IL1 RAB40B RAB40C RAB7A RABEP2 RAC1 RAD18 RAD51AP1 RAD51C RAD51D RAF1 RALBP1 RALGPS1 RAMP1 RAN RANGAP1 RAP1GDS1 RAPGEF3 RAPGEFL1 RASGEF1B RASGRP2 RASGRP3 RASL10B RASL11B RASL12 RASSF1 RBFA RBM17 RBM22 RBM38 RBM4 RBM42 RBP7 RBPJ RCOR3 RCSD1 RDH11 RECQL5 REEP4 RELL2 RETREG3 REXO5 RFC5 RFX5 RGMA RGS10 RGS13 RGS14 RGS18 RGS2 RGS22 RGS7 RHBDD1 RHBDD2 RHBDD3 RHOH RHOXF2 RIC8A RIMS4 RING1 RIOK1 RIOK2 RIPK2 RIT1 RITA1 RLIM RMC1 RMDN3 RMI1 RNASE11 RNASEH2C RND2 RND3 RNF112 RNF113A RNF170 RNF183 RNF20 RNF208 RNF213 RNFT2 RNGTT RNLS ROPN1B ROR2 ROS1 RPAIN RPAP3 RPIA RPL11 RPL14 RPL22 RPL23A RPL30 RPL34 RPL36 RPL37 RPL37A RPL39L RPLP2 RPP14 RPP25L RPP30 RPS10 RPS11 RPS12 RPS14 RPS15 RPS15A RPS16 RPS17 RPS18 RPS19 RPS2 RPS20 RPS26 RPS27L RPS6KA3 RPS6KA4 RPS6KA6 RPS6KB1 RPS6KB2 RPS9 RPTOR RPUSD2 RPUSD4 RRAGA RRP15 RSAD1 RSBN1L RSL24D1 RSRC1 RSRC2 RSRP1 RTF1 RTKN RTKN2 RTL8A RTN1 RTN4IP1 RUFY3 RUMY2 RUNDC3B RUNX1T1 RWDD2B RXRB RXRG RYBP S100A13 S100A14 S100A16 S100A2 S100A7 S100A8 S100B SAFB2 SAMD8 SAP18 SARNP SARS2 SASH3 SCAMP2 SCAMP3 SCARB2 SCGB2A2 SCGB3A1 SCGN SCML1 SCML4 SCN2B SCNM1 SCO1 SCO2 SCRN3 SDCCAG8 SDE2 SDF2 SDHD SDR39U1 SEC13 SEC14L2 SEC16B SEC23B SEC23IP SEC24C SEC31A SEC61B SECTM1 SELENOH SENP2 SEPHS1 SEPHS2 SEPTIN1 SEPTIN7 SEPTIN9 SERAC1 SERPINA4 SERPINB3 SERPINB8 SERPINE2 SERPINF1 SERPINI2 SERTM1 SETD3 SF3B3 SF3B4 SFR1 SFT2D1 SFXN1 SGCD SH2D1B SH2D2A SH3BP2 SH3BP5L SH3GLB1 SH3GLB2 SH3RF2 SHMT1 SHTN1 SIGLEC6 SIK2 SIRT1 SIRT5 SIRT7 SIX2 SKA3 SKAP1 SKAP2 SKIL SLAIN1 SLC1A6 SLC1A7 SLC22A9 SLC25A11 SLC25A20 SLC25A27 SLC27A2 SLC30A7 SLC31A1 SLC35A2 SLC35B1 SLC35D4 SLC3A1 SLC5A2 SLC6A13 SLC6A6 SLC9B2 SLFNL1 SLITRK1 SLK SLX1B SMAD1 SMAD3 SMAP1 SMIM11 SMIM8 SMN2 SMOC2 SMPD3 SMTNL2 SMURF1 SMYD3 SNAP23 SNAP25 SNAP29 SNAP91 SNAPIN SNCA SNCAIP SND1 SNRNP35 SNRPA1 SNRPC SNURF SNX1 SNX19 SNX20 SNX4 SNX6 SNX7 SNX9 SOCS2 SOHLH2 SORD SPAG11B SPAG9 SPATA19 SPATA20 SPATA24 SPATA32 SPATA7 SPC24 SPDEF SPDYA SPEM1 SPIN2B SPINK2 SPINK6 SPOUT1 SPP1 SPRR1B SPRR2G SPRY2 SPSB1 SPSB2 SPSB4 SRCIN1 SRPK3 SRPX SRPX2 SRRT SRSF12 SRSF3 SSBP2 SSBP3 SSRP1 SSX3 SSX5 ST3GAL3 ST6GAL1 ST6GALNAC3 ST6GALNAC4 ST6GALNAC6 STAMBP STARD3 STARD4 STATH STAU1 STEAP3 STK11 STK17A STK24 STK3 STK31 STK33 STK39 STK4 STMN2 STN1 STOML2 STRAP STX10 STX11 STX1B STX2 STX3 STX5 SUB1 SUCLG2 SUDS3 SUMF2 SURF2 SUSD2 SWSAP1 SYCE1 SYCP3 SYDE1 SYNCRIP SYNDIG1 SYNGR2 SYP SYT16 SYT9 SYTL2 TADA3 TAF6 TAFA2 TAFA4 TAFA5 TAGAP TALDO1 TANK TAOK2 TAOK3 TAPBP TARBP2 TARP TARS1 TBC1D10C TBC1D23 TBC1D26 TBC1D7 TBCC TBCCD1 TBPL1 TCAF1 TCEA1 TCEA2 TCEAL2 TCEAL3 TCEAL5 TCEAL9 TCF19 TCF25 TCL1B TCOF1 TCP10L TCP11L2 TDG TEAD2 TEC TECR TECRL TEKT1 TEKT2 TEN1 TEPSIN TERF1 TEX2 TEX264 TEX30 TEX44 TEX47 TFAP4 TFPI2 TGFB1I1 TGIF2 THAP1 THEM5 THRA TIA1 TIGD1 TIMCC TIMM23 TIMM8A TIPE1 TIPIN TLE3 TLE4 TM4SF19 TMA16 TMEM100 TMEM107 TMEM120A TMEM134 TMEM138 TMEM14B TMEM14C TMEM167A TMEM170A TMEM18 TMEM182 TMEM183A TMEM203 TMEM237 TMEM242 TMEM254 TMEM255B TMEM263 TMEM270 TMEM31 TMEM43 TMEM88 TMEM92 TMEM97 TMEM98 TMOD1 TMOD2 TMOD3 TMOD4 TMSB10 TMSB15A TMSB4Y TMT1A TNFAIP8 TNFSF13 TNFSF14 TNIP1 TNK2 TNNC1 TNNI3K TOM1 TOM1L2 TOMM20 TOP3B TOX2 TP53I13 TPPP TRA2A TRAPPC1 TRAPPC12 TRDMT1 TRH TRIB1 TRIB2 TRIB3 TRIM17 TRIM21 TRIM41 TRIM46 TRIM62 TRIM65 TRIP10 TRIT1 TRMT1 TRMT1L TRMT2A TRMT2B TRMU TRPM8 TRPT1 TSC22D1 TSC22D3 TSFM TSGA10 TSKU TSLIG2 TSLP TSPAN13 TSPAN31 TSPO TSPY2 TSSC4 TSSK1B TSSK2 TSSK6 TTBK2 TTC12 TTC38 TTK TTLL2 TTPA TTPAL TUBA1C TUBE1 TULP3 TWF1 TWSG1 TXN2 TXNDC5 TYMS TYW1 UBA6 UBAC1 UBD UBE2D2 UBE2E1 UBE2E2 UBE2G1 UBE2J2 UBE2L6 UBE2R2 UBE2S UBE2V1 UBE3D UBOX5 UBQLNL UBR3 UBTD2 UBXN6 UCN3 UEVLD UNC5CL URGCP USF1 USH1C USO1 USP14 USP2 USP3 USP45 USP47 UTP4 UVSSA UXS1 VAMP1 VAMP2 VAPA VAPB VAT1L VBP1 VDAC3 VHL VKORC1 VKORC1L1 VMA21 VMP1 VPS16 VPS29 VPS33B VPS35 VPS36 VPS52 VRK3 VSIR VTN WASHC2C WASL WDFY4 WDR24 WDR25 WDR45 WDR45B WDR53 WDR83OS WEE1 WFDC11 WFDC2 WNT3A WNT4 WTAP WWC2 XAF1 XIAP XPO5 XRCC2 YAE1 YME1L1 YPEL1 YPEL4 ZAP70 ZBED1 ZBED8L ZBP1 ZC2HC1C ZC3H14 ZC3HAV1L ZC3HC1 ZCCHC10 ZCCHC8 ZDHHC11 ZDHHC16 ZFYVE1 ZFYVE19 ZFYVE21 ZFYVE27 ZFYVE28 ZG16B ZHX2 ZKSCAN1 ZKSCAN7 ZMAT5 ZMYM3 ZMYM5 ZMYND11 ZNF160 ZNF165 ZNF174 ZNF207 ZNF266 ZNF280A ZNF346 ZNF414 ZNF574 ZNF581 ZNF622 ZNF683 ZNF688 ZNF691 ZNF695 ZNF79 ZNF8 ZNF808 ZRANB2 ZRSR2 ZSCAN1 ZSCAN18 ZSCAN2 ZSCAN26 ZUP1 ZXDC ZZZ3
Column: mmc9.xlsx-S8-Unnamed_12

Genes (1052): AADAC ABHD11 ABHD14A ABT1 ACAD9 ACO1 ACOT8 ACP1 ADAP2 ADAT1 ADAT2 ADAT3 ADCK5 ADH1B ADI1 ADM AEBP2 AGFG2 AGO1 AGO2 AGO4 AHDC1 AHSG AICDA AIFM3 AIMP1 AKR1A1 AKT1S1 ALB ALDH4A1 ALKBH1 ALOX12 ALOX15B ALOX5 ALOXE3 AMMECR1 AMT AMZ2 ANGPTL2 ANKRD22 ANKRD39 AP2M1 APOA1 APOA2 APOBEC3F APOBEC4 APOC2 APOOL AQP7 AQP9 ARAF ARF4 ARF5 ARHGAP15 ARHGAP9 ARHGEF40 ARL1 ARL4A ARL4D ARL5B ARL6IP1 ARMC6 ARMCX3 ARPC1B ART4 ASB8 ASPA ASPNAT ATAT1 ATL2 ATP5F1C ATP5MF ATP5MK ATP5PB ATP5PO ATP6V0C ATP6V0D1 ATP6V1D ATP6V1G2 AURKB AURKC AVPI1 B3GAT3 BCKDHA BCKDK BCL7C BCS1L BDH1 BDNF BLCAP BLVRA BMERB1 BMPR1B BPHL BRSK1 BST1 BTRC BUB1B BUD31 C11orf52 C11orf71 C16orf78 C16orf86 C17orf58 C18orf54 C19orf73 C1orf174 C22orf31 C8A C8G CA13 CAMKMT CANT1 CAPN10 CAPN5 CAPN7 CAPSL CASK CBLN4 CCDC190 CCDC28B CCDC33 CCDC78 CCL17 CCL19 CCL21 CCL24 CCL26 CCL27 CCN5 CCNG1 CCT7 CD151 CD247 CD52 CD79A CDC14A CDC20 CDC40 CDC42EP1 CDC7 CDCA7 CDK10 CDK17 CDK5R1 CDK7 CDKL1 CDKL3 CDKN1A CDKN2B CELA2B CENATAC CENPL CFAP65 CFD CFHR2 CGB1 CHST11 CHTOP CIBAR2 CILK1 CIMAP1D CIRBP CKLF CLDN1 CLEC1A CLEC2B CLHC1 CLIP3 CLIP4 CLK3 CMBL CMTM1 CNBP CNIH2 CNIH4 CNP CNTD1 COA5 COA8 COMMD1 COMMD2 COMT CORO2A CORT COX11 COX14 COX15 COX4I1 COX6A2 COX6B2 COX8A COXFA4 CPEB4 CPNE2 CPZ CRIP1 CRIP2 CRY1 CRY2 CRYGN CRYM CSAG1 CSN3 CSNK1A1 CSNK1D CSNK1E CSNK1G1 CSRP1 CSTF2 CTDNEP1 CUL3 CXCL11 CXCL12 CXCL13 CXCL14 CXXC4 CYB561D2 CYB5A CYB5R1 CYP1A1 CYP26A1 CYP26B1 CYP39A1 CYP4Z1 CYTL1 DAP3 DBF4B DCAF4L2 DCANP1 DCUN1D3 DDB2 DDC DDO DDX11 DDX18 DDX39B DDX49 DDX6 DECR1 DECR2 DEGS2 DELE1 DENR DEPDC1B DERL1 DGAT2 DGLUCY DHDDS DHRS12 DHRS2 DHX40 DHX58 DIO3 DIPK1A DIRAS1 DIRAS2 DNAJB8 DNAJB9 DNAJC30 DNAJC4 DNAJC8 DNAL4 DNASE1L3 DPM3 DPP3 DRC8 DUS1L DUSP11 DUSP13B DUSP15 DUSP26 DUSP6 DYNLT2B DYRK1A DYRK2 ECH1 ECHDC2 ECHS1 ECI2 EDC3 EDIL3 EDN2 EGFLAM EHF EIF1 EIF1AX EIF2B1 EIF2S1 EIF4E2 ELAVL1 ELAVL3 ELP3 EMC2 EMC8 EMC9 ENKD1 EPB41L4A EPB41L5 EPM2A ERAS ERCC3 ERG ERGIC1 ESRRA ETNPPL ETV7 EVA1A EXOSC1 EXOSC3 EYA2 F8 FA2H FAABTP FAAH2 FAAP24 FAM107A FAM111A FAM120B FAM120C FAM124A FAM133A FAM177A1 FANCM FANK1 FAU FBXL12 FBXL14 FBXO21 FBXO25 FBXO32 FBXO36 FBXO8 FBXO9 FCN1 FDCSP FGD5 FGF10 FGF13 FGF16 FGF18 FGF8 FGFBP2 FHIP2B FHL1 FMC1 FMR1 FNDC11 FRMD5 FRS3 FTL G6PC1 GAGE1 GALNT10 GAR1 GATA1 GATA3 GBGT1 GHRH GIMAP2 GIMAP5 GIMAP8 GJB2 GJB6 GLB1L GLIPR2 GLRX GLUL GNA15 GNL1 GNL3L GPAA1 GPX2 GPX5 GRB10 GRK4 GTF2H4 GTPBP6 GTPBP8 GYPE GZMA H1-0 H2AC13 H2BC26 H2BC3 H3-3B H4C9 HAGHL HAND2 HAVCR2 HBEGF HCFC2 HCST HELLS HEMK2 HIBCH HK3 HLA-DRA HMCES HMGB4 HMOX1 HNRNPA0 HNRNPC HNRNPF HOATZ HOOK3 HOXB5 HOXC6 HOXC8 HRH1 HS3ST1 HSD17B7 HSDL1 HTR1E HTR5A HUS1 HYAL1 IDE IER3 IFI27L2 IFIT5 IFITM3 IFNW1 IFT27 IFT70B IGSF10 IL17A IL17RE IL20 IL21 IL23A IL24 IL38 IL4 ILK IMP3 IMP4 IMPA1 INKA2 IQCH ISG20 IVD JAGN1 JKAMP JRK KCNAB1 KCNIP4 KCNK7 KCNN2 KCNN3 KCTD14 KDM4D KIAA0825 KIAA0930 KIF12 KIFBP KLK5 KLRC4 KLRK1 KRIT1 KRTAP13-3 LARP1 LCE3D LDAH LETMD1 LHFPL4 LHFPL6 LIF LIME1 LIN7B LIPG LIPT1 LMNTD1 LMO1 LMO4 LPCAT2 LRR1 LRRC20 LRRC42 LRRK2 LRTM1 LSM14A LYG2 LYRM1 LYRM2 MAB21L2 MACROD1 MAD2L1BP MAGEA3 MAGEB3 MAGEF1 MAK MALL MANF MAP2K2 MAP3K8 MAPK14 MAPKAPK5 MARK1 MARK3 MAT2B MATK MBD3L1 MBNL1 MBNL3 MBP MCCD1 MCRS1 MCTS1 MDH1 MEST METAP1 METTL26 METTL2B METTL5 METTL9 MFGE8 MGAT5B MINK1 MISO1 MKKS MMGT1 MMP1 MMP19 MNDA MOB3A MOB3C MOBP MORN3 MPC2 MPP7 MPV17L MRGPRF MRM2 MRM3 MRPL10 MRPL11 MRPL14 MRPL16 MRPL19 MRPL20 MRPL21 MRPL3 MRPL34 MRPL40 MRPL47 MRPL51 MRPL55 MRPL58 MRPS11 MRPS12 MRPS14 MRPS16 MRPS17 MRPS18A MRPS18B MRPS24 MRPS33 MRPS34 MRPS35 MRRF MSN MSTN MT1M MTERF3 MTERF4 MTG1 MTHFD2 MTIF3 MTOR MTRF1 MUS81 MUTYH MVB12A MYB MZT2B NAA10 NAA11 NAA25 NAA80 NABP1 NCALD NDP NDST1 NDUFA2 NDUFAF7 NDUFB2 NDUFB3 NDUFB7 NDUFS4 NDUFS6 NDUFS7 NEIL2 NEK6 NFS1 NIP7 NIPSNAP1 NMD3 NME6 NME7 NOB1 NOL7 NPR1 NR2C1 NR3C1 NRBP1 NRN1 NRN1L NSL1 NSUN4 NTRK1 NUMB NUSAP1 NXPH2 OBP2A OCEL1 ODAPH OLFM1 OLFML2B OPA1 OR3A1 ORC3 ORC4 OSGEPL1 OSM P2RX1 PABPC3 PABPC5 PAEP PAK6 PAPSS2 PARD6A PARP15 PARS2 PATL1 PCBD2 PCCB PCK2 PDCD6 PDGFB PDHA1 PDLIM2 PDSS2 PDZD4 PDZD7 PEDS1 PEX3 PF4V1 PFN2 PFN4 PGM2 PGM2L1 PHAF1 PHC2 PHF11 PHF7 PHLDA3 PHYH PHYHD1 PHYHIP PHYHIPL PIK3C2A PIMREG PIN4 PLEKHG6 PLK1 PLK3 PLPBP PLPP5 PLRG1 PLVAP PNCK POFUT2 POGK POLDIP2 POLG2 POLH POLL POLR1C POLR2E POLR2I POLR2K POMGNT2 PON3 POP5 POTEB2 PRELID2 PRKAA1 PRKACA PRKACG PRKAG2 PRKCQ PRMT9 PRORP PRR30 PRSS33 PSAT1 PSENEN PSMA4 PSMB1 PSMB2 PSMB4 PSMD11 PSME2 PSMG1 PSRC1 PTBP3 PTCD2 PTGDR PTHLH PTP4A3 PTPN1 PTPN6 PTRH2 PUM3 PUS7L PUSL1 PWWP3A PXMP4 QPCTL QPRT RAB27A RAB2B RAB39A RAB39B RAB40B RAB40C RAB7A RAC1 RAD51C RAF1 RAMP1 RAP1GDS1 RAPGEF3 RAPGEFL1 RASGRP2 RASL10B RASL11B RASL12 RASSF1 RBFA RBM22 RBM4 RBM42 RDH11 RECQL5 REEP4 RETREG3 REXO5 RGS13 RGS2 RGS7 RHBDD2 RHOH RIC8A RIMS4 RIPK2 RIT1 RITA1 RMC1 RNASEH2C RND2 RND3 RNF112 RNF170 RNF183 RNFT2 RNGTT ROPN1B RPAIN RPAP3 RPL11 RPL14 RPL30 RPL34 RPL36 RPL37 RPL37A RPL39L RPP14 RPP25L RPP30 RPS10 RPS11 RPS12 RPS14 RPS15 RPS15A RPS16 RPS17 RPS18 RPS19 RPS2 RPS20 RPS26 RPS27L RPS6KA3 RPS6KA4 RPS6KB2 RPS9 RPUSD2 RPUSD4 RRAGA RSAD1 RSL24D1 RTL8A RTN1 RTN4IP1 RUMY2 RWDD2B RXRG S100A13 S100A14 S100A16 S100A2 S100A8 SAP18 SCGB2A2 SCGN SCML4 SCNM1 SCO1 SCO2 SCRN3 SDCCAG8 SDE2 SDF2 SDHD SDR39U1 SEC16B SEC31A SEC61B SELENOH SENP2 SERPINA4 SERPINE2 SERPINF1 SETD3 SF3B4 SFT2D1 SH2D1B SH3BP5L SH3RF2 SIRT5 SIRT7 SIX2 SLAIN1 SLC1A6 SLC1A7 SLC22A9 SLC25A11 SLC27A2 SLC30A7 SLC31A1 SLC35A2 SLC35B1 SLC35D4 SLC5A2 SLC6A6 SLX1B SMAD3 SMIM11 SMTNL2 SMURF1 SMYD3 SNAPIN SNRNP35 SNRPA1 SNURF SNX20 SPAG11B SPATA20 SPATA24 SPIN2B SPINK2 SPINK6 SPOUT1 SPRR1B SPRR2G SPRY2 SRRT SRSF12 SSX5 ST6GAL1 ST6GALNAC3 ST6GALNAC4 ST6GALNAC6 STARD4 STK11 STK39 STOML2 STX5 SUB1 SUCLG2 SURF2 SYNCRIP SYNGR2 SYT9 TAFA2 TALDO1 TAOK2 TAPBP TARP TARS1 TBC1D10C TBC1D26 TBC1D7 TBCCD1 TBPL1 TCAF1 TCEA1 TCEA2 TCF19 TCF25 TCL1B TCP10L TEC TECR TECRL TERF1 TEX264 TEX30 TEX47 TFPI2 THAP1 THRA TIA1 TIMM23 TIPE1 TM4SF19 TMA16 TMEM107 TMEM120A TMEM138 TMEM14B TMEM14C TMEM167A TMEM182 TMEM183A TMEM203 TMEM242 TMEM254 TMEM43 TMEM88 TMEM97 TMT1A TNFSF13 TNFSF14 TNK2 TNNI3K TOMM20 TOP3B TP53I13 TRA2A TRAPPC1 TRH TRIB1 TRIB3 TRIM41 TRIM46 TRIM65 TRIT1 TRMT1 TRMT1L TRMT2A TRMT2B TRMU TRPM8 TRPT1 TSFM TSLP TSPAN13 TSPAN31 TSPO TSSK2 TSSK6 TTPA TUBA1C TWSG1 TXNDC5 UBA6 UBD UBE2D2 UBE2E2 UBE2G1 UBE3D UCN3 UEVLD UPP1 URGCP USP2 USP3 UTP4 UVSSA UXS1 VDAC3 VKORC1 VKORC1L1 VMA21 VPS16 VPS29 VPS35 VRK3 VTN WDFY4 WDR24 WDR25 WDR45 WDR45B WDR53 WDR83OS WFDC2 WNT3A WNT4 XAF1 XIAP XRCC2 YPEL1 YPEL4 ZAP70 ZBED8L ZBP1 ZC2HC1C ZC3H14 ZC3HAV1L ZCCHC10 ZDHHC11 ZDHHC16 ZFYVE1 ZFYVE21 ZKSCAN1 ZMAT5 ZMYND11 ZNF160 ZNF165 ZNF266 ZNF280A ZNF346 ZNF574 ZNF581 ZNF622 ZNF683 ZNF691 ZNF79 ZNF8 ZNF808 ZRANB2 ZRSR2 ZSCAN1 ZSCAN2 ZSCAN26 ZUP1
Column: mmc9.xlsx-S8-Unnamed_13

Paper: PMC12907111 (part 3 of 4)
